Paper: PMC12624573 (part 2 of 2)
Source: Rummagene, which extracts columns of genes from supplementary tables. Genes are given as human symbols even where the study used another organism, and not in the table's order.

Column: NIHMS2107237-supplement-6.xlsx-DR-Gene
Genes (414): ACTN4, ACTR1B, ACTR2, ACTR3, AIFM1, AKR1A1, ALB, ALDOA, ALYREF, ANP32B, ANXA1, ANXA11, ANXA2, ANXA3, ANXA6, APBB2, APCS, APOA2, APOB, APRT, ARF1, ARHGDIA, ARHGDIB, ARL6IP1, ARPC1B, ARPC2, ATIC, ATL3, ATP2A3, ATP5F1A, ATP5F1B, ATP5MC1, ATP5ME, ATP5PB, ATP5PO, ATP6AP2, ATP6V0C, ATP6V1A, BABAM2, BASP1, BPI, BTF3, C1QBP, C1R, C3, C4B, C5, CACNA1E, CALCOCO1, CALR, CANX, CAP1, CAPG, CAPZA1, CAPZA2, CAT, CCAR2, CCL21, CCT2, CCT4, CCT5, CD247, CD69, CD74, CDC42, CEP250, CFL1, CLIC1, CLTC, CLU, CNOT1, COMT, COPA, CORO1A, COTL1, COX4I1, COX6B1, COX7A2, CP, CPVL, CR2, CRP, CS, CTSA, CTSB, CTSG, CTSS, CYBA, CYRIB, DAD1, DAZAP1, DBNL, DDX17, DECR1, DEFA3, DHX9, DIABLO, DNA2, DNAJC9, ECE1, EEF1A1, EEF2, EIF3A, EIF4E, ELANE, ENO1, ENO2, EPRS1, ESYT1, FGA, FGL1, FLNA, FLOT2, FMNL1, GAPDH, GCA, GDI1, GDI2, GLOD4, GM2A, GNAI2, GNB1, GRB2, GSN, GSTP1, H1-0, H1-1, H1-3, H1-4, H1-5, H2AC14, H2AC20, H2AC21, H2AC4, H2AC7, H2AX, H2AZ1, H2BC12, H2BC12L, H2BC13, H2BC18, H2BC3, H3-3A, H3C15, H4C1, HADHA, HADHB, HBA1, HBB, HBD, HCLS1, HDGF, HINT1, HLA-A, HLA-B, HLA-C, HLA-DPA1, HLA-DPB1, HLA-DQA1, HLA-DQB1, HLA-DRA, HLA-DRB1, HLA-DRB5, HLA-E, HMGA1, HMGB1, HMGB2, HMGN1, HMGN2, HNRNPA1, HNRNPA2B1, HNRNPA3, HNRNPC, HNRNPD, HNRNPF, HNRNPH1, HNRNPH3, HNRNPK, HNRNPM, HNRNPU, HP, HP1BP3, HSD17B10, HSD17B12, HSP90AA1, HSP90AB1, HSP90B1, HSPA1B, HSPA5, HSPA8, HSPD1, IDH1, IDH2, IFITM1, IFITM2, IFNGR1, IL2RG, IMMT, IQGAP1, IST1, ITGB2, ITIH4, ITM2C, KPNB1, LBP, LCP1, LDHA, LSP1, LY9, MACROH2A1, MBNL1, MIF, MMP9, MNDA, MPO, MSN, MT-ATP6, MT-CO1, MT-CO3, MTPN, MUC17, MVP, MYADM, MYH7B, MYH9, MYL12A, MYL12B, MYL6, MYO1F, NAMPT, NAP1L1, NAP1L4, NAPA, NARS1, NCF4, NDUFB3, NNT, NOP56, NOPCHAP1, NOX5, NPC2, NPM1, NSFL1C, NTRK3, NUCLEOLIN, OR52A1, OR52K1, OR6C1, ORM2, OSTF1, OXCT1, PARK7, PCNA, PDIA3, PDIA6, PDLIM1, PGD, PGK1, PKM, PLEC, PLEK, PLG, PLGRKT, PLS1, PLXNB1, POTEI, PPBP, PPIA, PPIB, PPP2R1A, PRDX2, PRDX3, PRDX5, PRDX6, PRKDC, PRPF6, PRTN3, PSMD7, PSMD8, PSME1, PTBP1, PTMA, PTPN6, PTPRC, PUF60, PYCARD, RAB5B, RAB5IF, RAC2, RACK1, RAN, RBBP4, RBM8A, RCBTB1, REEP5, RHOG, RIMS1, RNF170, RNH1, RPL10, RPL10A, RPL11, RPL13A, RPL23, RPL26, RPL27, RPL29, RPL34, RPL36, RPL36AL, RPL4, RPL5, RPL6, RPL7A, RPL8, RPL9, RPLP1, RPN1, RPS10, RPS11, RPS15, RPS15A, RPS17, RPS21, RPS25, RPS27A, RPS29, RPS5, RPS6, RPS6KA3, RPS7, RPSA, RPTOR, RRBP1, RTN3, RUFY1, RYR3, S100A11, S100A12, S100A4, S100A8, S100A9, S100P, SCAMP2, SCPEP1, SEC61A1, SEPHS1, SERPINA1, SET, SEZ6L, SF1, SF3B6, SFPQ, SH3BGRL3, SKP1, SLC25A6, SMARCC2, SMDT1, SND1, SNU13, SNX2, SPCS2, SPCS3, SRP14, SSR1, SSR3, SST, ST6GAL1, STOM, STX7, SUB1, SVIP, SYK, SYNGR2, TAGLN2, TALDO1, TC2N, TLN1, TMED9, TMEM109, TMPO, TMX1, TPM3, TPP1, TPT1, TRAP1, TUBA1B, TUBB, TUFM, UBA1, UBE2I, UBE2L3, UQCR10, UQCRB, UVRAG, VARS1, VASP, VAT1, VCAM1, VCP, VCX, VDAC1, VDAC2, VDAC3, VIM, WDFY1, WDR81, XPNPEP1, XRCC5, YWHAB, YWHAE, YWHAQ, YWHAZ, ZBTB8B

Column: NIHMS2107237-supplement-6.xlsx-DP-Gene
Genes (260): A2M, ACTR1B, ACTR2, ADA2, ADAM10, AFG3L2, ALB, ALDOA, ALOX5AP, ALYREF, ANP32B, ANXA6, APCS, APOA2, APOA4, APOC1, APOE, APOOL, ARG1, ARHGDIA, ARHGDIB, ASAH1, ASB3, ATP1A1, ATP1A2, ATP5F1A, ATP5F1B, ATP5PB, ATP5PO, BASP1, BCAP31, BNIP2, BST2, C3, CALR, CAMP, CANX, CAP1, CAPNS1, CASKIN2, CD22, CD74, CDC42, CEACAM20, CEP164, CFL1, CLIC1, CLTC, CLU, CNDP2, CORO1A, COX7A2, CTSA, CTSH, CTSS, CTSW, CXCR4, CYRIB, DAZAP1, DBNL, DCDC1, DNAJC9, DST, EEF1A1, EIF3A, EIF3K, EIF5A, ENO1, ETF1, FLNA, FN1, GANAB, GCA, GDI2, GNAI2, GNB2, GNG5, GPLD1, GRB2, GSN, GSTP1, H1-3, H1-4, H1-5, H2AC21, H2AC4, H2AC7, H2AX, H2AZ1, H2AZ2, H2BC12, H2BC12L, H3-3A, H4C1, HBA1, HBB, HBD, HEG1, HLA-A, HLA-B, HLA-C, HLA-DPA1, HLA-DPB1, HLA-DRA, HLA-DRB1, HLA-E, HMGB2, HMGN1, HMGN2, HNRNPA2B1, HNRNPC, HNRNPF, HNRNPH1, HNRNPK, HNRNPM, HNRNPU, HP, HP1BP3, HSD17B10, HSD17B12, HSP90AA1, HSP90B1, HSPA1B, HSPA5, HSPA8, IARS2, IGF2, IL12RB1, INSM1, IST1, ITGAM, ITIH4, ITM2C, KIT, LAMP1, LARP4B, LCP1, LDHA, LGALS3, LMAN2, LMNA, LNPEP, LNX1, LYN, M6PR, MAD2L1BP, MMP8, MNDA, MPEG1, MT-CO1, MT-CO2, MT-CO3, MUC17, MXRA7, MYH9, MYO9B, NAPRT, NARS1, NASP, NBR1, NKG7, NOTCH2, NUCLEOLIN, NUDT5, NUTF2, PADI4, PDIA3, PEBP1, PGAM4, PGD, PITPNB, PKHD1L1, PKM, PLD4, PLEK, POTEI, PPIA, PPIH, PPT1, PRDX3, PRDX6, PRKCB, PRTN3, PSMB10, PSMD2, PTBP1, PTPRC, PYCARD, RAN, RBMX, RNASE6, RNH1, RPL10A, RPL15, RPL19, RPL23, RPL28, RPL3, RPL35, RPL6, RPL9, RPS15A, RPS2, RPS21, RPS25, RPS29, RPS7, S100A12, S100A8, SAMHD1, SENP1, SERPINA1, SERPINA3, SERPINB2, SERPINB6, SERPINC1, SERPING1, SH3BGRL3, SH3BP1, SKP1, SLC2A3, SLC44A4, SLC4A1AP, SMARCC2, SPP1, SRP14, ST6GAL1, STOM, STUB1, STX10, STX6, STX7, SYNGR2, TALDO1, TCP1, TLN1, TMX1, TNFSF13B, TPM3, TPM4, TPP1, TPR, TPT1, TRIM28, TTR, TUBA1B, TUBA3D, TUBB, UBE2L3, UNC13D, UQCR10, VAT1, VDAC1, VIM, XDH, XPNPEP1, YWHAB, YWHAQ, ZAP70, ZBTB8B

Column: NIHMS2107237-supplement-6.xlsx-DQ-Gene
Genes (365): ABCD1, ACADM, ACP5, ACSS1, ACTN1, ACTN4, ACTR2, ACTR3, ADAM8, ADGRF1, ADH1B, AFAP1, AGO2, AGTRAP, AK2, AK9, ALB, ALDH16A1, ANGPTL3, ANP32B, ANP32E, ANXA6, APLP2, APMAP, APOA2, APOO, APP, ARHGDIA, ARHGEF1, ARIH2, ARL6IP1, ARMC2, ARMC9, ARPC1B, ASB3, ASH1L, ASPH, ATL3, ATP13A2, ATP1A1, ATP2B1, ATP5F1A, ATP5F1B, ATP5MC1, ATP5PB, ATP6AP2, ATXN2L, B2M, B3GALT2, BSG, BST2, BZW2, C16orf54, C18orf54, C1R, C3, C4A, CACNA1F, CACNA2D3, CACNB1, CAMP, CAMTA1, CANX, CAPN1, CAPNS1, CASKIN2, CCDC47, CCT6A, CD1C, CD300A, CD300H, CD47, CD74, CD79B, CD81, CDC42, CDCA5, CDH22, CDK5R2, CDRT15L2, CFL1, CHRM5, CLIC1, CLPTM1, CLU, CNN2, COCH, CORO1A, COX6B1, COX7A2, CPXM1, CSNK1D, CST3, CTSA, CTSB, CTSD, CTSH, CTSS, CTSZ, CYBA, DBI, DCTN1, DDB1, DDX17, DHX9, DNASE2, DPM3, DYNC1H1, DYSF, EEF1A1, EEF2, EIF5A, EMILIN1, EVI2A, EXD1, FAM114A2, FAM32A, FGA, FGG, FGL1, FLNA, FLNB, FRMD5, FTL, GAA, GABBR2, GANAB, GCA, GDI1, GLRX, GNAQ, GNAS, GNB2, GRINA, GSN, H1-3, H1-5, H2AC21, H2AC4, H2AC7, H2AX, H2AZ1, H2BC12, H3-3A, H3C15, H4C1, HADHB, HBA1, HBB, HBD, HCLS1, HCN3, HDAC7, HLA-A, HLA-B, HLA-C, HLA-DOA, HLA-DPA1, HLA-DPB1, HLA-DQA1, HLA-DQA2, HLA-DQB1, HLA-DRA, HLA-DRB1, HLA-DRB4, HLA-E, HMGB1, HNRNPA2B1, HNRNPC, HNRNPH1, HP, HSD17B10, HSD17B12, HSP90AA1, HSP90AB1, HSP90B1, HSPA13, HSPA1B, HSPA5, HSPA8, HSPA9, ICAM3, IDH3G, IFI16, IFIT1, IFITM1, IFITM2, IL2RG, INTU, ITGA4, ITGAV, ITIH4, ITM2A, ITM2C, KAT6A, KCNA1, KCNA4, KCNJ1, KDM7A, KLHL6, KNG1, KPNB1, LAMP1, LAMP2, LAT2, LCN2, LCP1, LGMN, LHFPL2, LMF2, LMNA, LMTK2, LRFN5, LSP1, LTA4H, LY9, MAN1A1, MAN2B1, MAP3K21, MAPK1IP1L, MFSD8, MMP9, MPEG1, MPI, MROH6, MT-CO1, MT-CYB, MT-ND1, MTHFR, MTPN, MVP, MYBBP1A, MYH9, MYL12A, MYO5A, NAPRT, NARS1, NKG7, NOTCH2, NUP85, ORM1, P4HB, PA2G4, PANX3, PCBP1, PDIA3, PGK1, PIK3IP1, PIK3R4, PIP4P1, PLD3, PLD4, PLP2, POTEI, PP2D1, PPA1, PPIG, PPIH, PPP6R1, PPT1, PRDX1, PRDX2, PRDX5, PRDX6, PRKRIP1, PRNP, PRRC1, PSMC3, PSMD4, PSMD7, PSMD8, PSME1, PSME2, PTPRCAP, PTPRS, RAB1A, RAB5B, RAB7A, RAB9A, RAD21L1, RAN, RBBP4, REEP5, RHOA, RNASET2, RNF149, RNH1, RPL22L1, RPL23, RPL7L1, RPL8, RPL9, RPLP0, RPN1, RPS10, RPS17, RPS2, RPS27A, RPS3, RTN3, S100A11, S100A12, SAA1, SAA2, SASH3, SCPEP1, SEC11A, SEC31A, SEC61A1, SEC63, SEMA4B, SEMA4D, SERPINA1, SERPINA3, SERPINC1, SFPQ, SGCB, SHISA5, SLAMF6, SLC12A2, SLC1A5, SLC39A14, SNX17, SPARCL1, SPCS3, SPOCK2, SPTAN1, SRGN, SRI, STAU1, STX6, SYNGR2, TGOLN2, TLN1, TMED7, TMED9, TMEM109, TMEM230, TMPO, TMX1, TPI1, TPP1, TPT1, TRHDE, TRIM28, TTR, TTYH1, TUBA1B, TUBA3D, TUBB, UBA1, UQCR10, UQCRQ, VAT1, VDAC1, VDAC3, VIM, VPS26A, VTN, WDR1, WWP2, YWHAB, YWHAQ, ZBTB8B, ZFP91

Column: NIHMS2107237-supplement-6.xlsx-Class_I-Gene
Genes (1238): AADAT, AAMP, AARS1, AASDHPPT, ABCF2, ABHD4, ABRAXAS2, ACLY, ACRBP, ACSL1, ACSL4, ACTN1, ACTN3, ACTN4, ACTR1A, ACTR2, ACTR3, ADAM10, ADCY6, ADD1, ADRM1, AGT, AHCYL1, AHSA1, AIM2, AKAP11, AKAP13, AKR1A1, AKR1B1, ALDOA, ALOX5, ALOX5AP, ALYREF, AMFR, AMT, ANAPC16, ANK3, ANKRD31, ANKRD54, ANP32B, ANXA1, ANXA11, ANXA3, ANXA5, AP1G1, AP1M1, AP2A1, AP2B1, AP3D1, AP4B1, AP5Z1, APMAP, APOBEC3F, APOL2, APPBP2, APRT, AQP3, AQP9, ARCN1, ARF1, ARFGAP2, ARFGEF2, ARFIP2, ARHGAP11A, ARHGAP18, ARHGAP22, ARHGAP30, ARHGAP4, ARHGAP45, ARHGDIB, ARHGEF2, ARID2, ARID4A, ARL4C, ARL6IP1, ARPC1B, ARPC2, ARPC3, ARVCF, AS3MT, ASAH2, ASCC1, ASF1A, ASH1L, ASPH, ASPHD1, ASXL2, ATAD2, ATF2, ATG9A, ATP11A, ATP2A3, ATP2B3, ATP2C1, ATP5F1A, ATP5F1B, ATP5MC1, ATP5MG, ATP5MK, ATP5PB, ATP6AP1, ATP6AP2, ATP6V0B, ATP6V0C, ATP6V0D1, ATP6V1A, ATP6V1D, ATP6V1E1, ATP8A1, B2M, BAG6, BAMBI, BANK1, BAP1, BAZ1A, BAZ1B, BBLN, BBS4, BCAP31, BHLHE41, BIRC6, BLOC1S1, BPI, BRAF, BST1, BTF3, BTK, BTN3A3, BUB1B, BUB3, BZW1, C16orf89, C1D, C1QBP, C3orf38, C6orf89, C7, CAB39, CAB39L, CABIN1, CACNA1E, CACNG1, CAD, CALCOCO1, CALR, CAMTA2, CANX, CAP1, CAPRIN1, CAPZA1, CARMIL2, CARNMT1, CASP1, CAV1, CAVIN2, CCIN, CCM2L, CCN2, CCND2, CCND3, CCR1, CCT2, CCT3, CCT4, CCT5, CCT6A, CCT7, CD164, CD27, CD79A, CD99, CDC25B, CDC50A, CDC6, CDK11A, CDKN2D, CDT1, CELF2, CENPM, CEPT1, CFD, CFL1, CFLAR, CHD1L, CHD2, CHD3, CHERP, CHRNB1, CHTOP, CIRBP, CKAP5, CKS2, CLASRP, CLIC1, CLNS1A, CLPTM1, CLSTN2, CLTC, CMIP, CMTM3, CNN2, CNOT1, CNOT12, COG6, COL15A1, COLEC10, COMMD9, COMT, COPA, COPB2, COPE, COPG2, COPS2, COPS6, CORO1A, CORO7, COTL1, COX6B1, COXFA4, CP, CPNE3, CPT1A, CR1, CR2, CRKL, CRYBG1, CRYBG3, CSDE1, CSK, CTR9, CTSC, CTSD, CTSG, CUL1, CUL2, CUL3, CUL4A, CUL4B, CWF19L1, CXCR4, CYBA, CYBB, CYFIP2, CYLD, CYP11B1, CYRIB, DAAM1, DAPP1, DAXX, DAZAP2, DCDC2, DCTN1, DCTN3, DCTN5, DDB1, DDX1, DDX21, DDX24, DDX3Y, DDX42, DDX50, DEFA1, DEFA3, DENND4A, DERL1, DERL2, DERL3, DHX29, DHX8, DISP2, DKC1, DNA2, DNAAF5, DNAH11, DNAJA1, DNAJA4, DNAJB12, DNAJC9, DNASE1L1, DNHD1, DNMT1, DNTTIP1, DOCK10, DOCK8, DPAGT1, DPYD, DST, DTX3L, DYNC1H1, DYNC1LI1, DYNC2H1, DYNLRB1, DYRK1A, DZIP1L, E4F1, ECE1, EDF1, EEF1A1, EEF2, EFHD2, EHD1, EIF2A, EIF2AK1, EIF2S3, EIF2S3B, EIF3C, EIF3E, EIF3I, EIF3K, EIF4A1, EIF4A3, EIF4G1, EIF5A, EIF6, ELANE, ELF1, ELF4, ELOVL5, ELP2, EMB, EML4, EP400, EPHA4, EPM2AIP1, EPRS1, EPS15, EPS15L1, EPYC, ERBIN, ERP29, ESPL1, ETNK1, EVL, EXD1, EXOSC10, EXOSC3, EZR, FAM120A, FAM135A, FAM135B, FAM81B, FAM89B, FANCI, FAT1, FAT2, FAU, FBL, FBXL16, FBXL4, FBXO22, FBXO38, FBXW11, FCMR, FCRL4, FCRLA, FDFT1, FH, FKBP11, FKBP4, FKBP5, FKBP9, FLII, FLNA, FLNB, FMNL1, FMNL3, FNDC3A, FOXN4, FPR1, FRYL, FUBP1, FYN, FYTTD1, G6PD, GABARAP, GABPB1, GANAB, GAPDH, GARNL3, GATAD2B, GBP5, GCA, GCKR, GCN1, GDI1, GDI2, GFM1, GFOD2, GFPT1, GGT1, GIGYF1, GLIPR2, GNA14, GNAI2, GNAS, GNB1, GNB2, GNB5, GOLGA4, GOLGA6D, GOLGB1, GOPC, GP1BB, GPSM3, GPX1, GRAMD4, GRB2, GRM1, GSK3A, GSN, GSPT1, GSTP1, GTF2B, GTF2I, GTF3C1, GTF3C2, GUCY1B1, GYPC, H1-1, H1-10, H1-4, H2AC21, H2AC25, H2AC4, H2AC7, H2AX, H2AZ1, H2BC12, H2BC13, H2BC17, H2BC18, H2BC26, H3-3A, H3C15, H4C1, HADHA, HAT1, HBA1, HBB, HBD, HCLS1, HDAC2, HERC2, HES1, HEXA, HIF1A, HINT1, HIPK1, HIRA, HK1, HLA-A, HLA-B, HLA-C, HLA-DMA, HLA-DOA, HLA-DPA1, HLA-DRA, HLA-E, HMCES, HMG20B, HMGB1, HMGB2, HMGN2, HNRNPA1, HNRNPA2B1, HNRNPA3, HNRNPC, HNRNPD, HNRNPF, HNRNPH1, HNRNPK, HNRNPM, HNRNPR, HNRNPU, HNRNPUL2, HP1BP3, HPS3, HSP90AA1, HSP90AB1, HSP90B1, HSPA1B, HSPA5, HSPA8, HSPD1, HSPH1, HUWE1, HYAL2, HYPK, IARS1, IBTK, ID2, ID3, IDH1, IDI1, IFI16, IFIT5, IFITM1, IFNGR1, IGFBP7, IKBKG, IL16, IL18R1, IL1R2, ILF2, ILK, IMMT, IMPDH2, INPP5D, INTS1, INTS14, INTS15, IQGAP1, IQSEC1, IRAK1, IREB2, IRF8, IRF9, ISOC2, IST1, ITGA3, ITGA4, ITGAM, ITGAV, ITGB4, ITGB7, ITPR1, ITPR2, IZUMO4, JAK1, JUNB, KAT2B, KAT8, KDM2A, KIAA0930, KIF13B, KIF26A, KIF2B, KLC3, KLF3, KLF4, KNTC1, KPNA7, KPNB1, L3MBTL3, LAMTOR4, LAMTOR5, LAS1L, LASP1, LBR, LCN2, LCP1, LDHA, LDHB, LGALS12, LIMCH1, LIMD2, LIMS3, LITAF, LMNA, LNPK, LRBA, LRCH4, LRRC42, LRRC8C, LRRK2, LSP1, LTBP1, LUZP1, LYZ, MACF1, MACROH2A1, MAD2L1BP, MAFG, MAGOHB, MANBA, MAP3K1, MAP4, MAPK11, MAPK14, MARCHF6, MARCHF7, MARCKS, MARCO, MAT2B, MATR3, MAX, MBNL1, MBNL2, MC1R, MCL1, MCMBP, MDGA2, MEA1, MED12, MED12L, MED23, MED27, MED6, MEGF8, METTL13, METTL9, MFN2, MGRN1, MICAL1, MIDEAS, MLX, MMP13, MMP8, MMS19, MNDA, MOB1A, MOB1B, MOB3A, MON1B, MORC3, MOV10, MOV10L1, MRFAP1L1, MRPL43, MSH2, MSN, MT-CO1, MT-CO2, MTCH1, MTMR6, MTPN, MTRR, MUC16, MVP, MX1, MYCBP2, MYH7B, MYH9, MYL12A, MYL6, MYLIP, MYO1F, MYO9B, N4BP2, NAA38, NAMPT, NAP1L1, NAPA, NAPRT, NBEAL2, NCAPD2, NCAPG, NCAPH2, NCF4, NCKAP1L, NCOR2, NDN, NDUFA1, NDUFA11, NDUFB10, NDUFC2, NEDD9, NEFM, NEK9, NELFCD, NGLY1, NGRN, NHERF1, NIPA2, NKAIN1, NKG7, NLRP12, NNMT, NOL7, NOP58, NOPCHAP1, NOTCH4, NPEPPS, NPM1, NR1H2, NRDC, NRXN3, NSD2, NUB1, NUCKS1, NUCLEOLIN, NUP133, NUP188, NUP210, NUP85, NYNRIN, OAS2, ODC1, OGA, OGT, OR56B2, OR6C1, ORMDL2, ORMDL3, OTUB1, P2RX1, P2RY10, P4HB, PAFAH1B1, PALM2AKAP2, PAPSS1, PARK7, PARP1, PARP14, PARP15, PARP4, PARVG, PBRM1, PCBP1, PCBP2, PCDH15, PCDHA13, PCMT1, PCNA, PDCD4, PDCD6IP, PDCL3, PDE2A, PDE4DIP, PDE8B, PDIA3, PDIA4, PDIA6, PDS5A, PDZD11, PEAR1, PER1, PERM1, PEX6, PFDN2, PFN1, PFN3, PGD, PGK1, PHB1, PHEX, PHF20, PHGDH, PHKB, PHRF1, PICALM, PIGS, PIGT, PIK3AP1, PIK3IP1, PIK3R1, PIM1, PITHD1, PITPNB, PKM, PLAAT3, PLCB4, PLCG2, PLCL2, PLEC, PLEK, PLEKHG1, PLEKHM3, PLEKHO1, PLIN2, PLIN3, PLK1, PLRG1, PNPLA6, POLD1, POLR1D, POLR2L, POTEI, POU3F2, PPBP, PPIA, PPIB, PPIH, PPIL2, PPL, PPM1D, PPP1CA, PPP1CB, PPP2CA, PPP2CB, PPP2R1A, PPP2R5D, PPP2R5E, PPP6R1, PPP6R3, PRCP, PRDX1, PRDX5, PRELID1, PRF1, PRKAR1A, PRKCB, PRKDC, PRPF19, PRPF6, PRPF8, PRR5, PRTN3, PSAP, PSAT1, PSD4, PSMB10, PSMB3, PSMB9, PSMC5, PSMD11, PSMD13, PSMD14, PSMD2, PSMD7, PSMD8, PSME1, PSME2, PSME3, PTBP1, PTBP3, PTDSS1, PTH1R, PTK2B, PTPN1, PTPN12, PTPN6, PTPRC, PTPRE, PUF60, PUM2, PWP2, PYCARD, QRICH1, QSOX1, QTGAL, R3HDM4, RAB39B, RAB3GAP2, RAB5IF, RAB7A, RAB8B, RABAC1, RABL3, RAC2, RAD21, RAD23B, RAD50, RALGAPA1, RALGAPA2, RAN, RANBP2, RARS1, RASAL3, RASSF5, RBBP4, RBCK1, RBL2, RBM14, RBM22, RBM23, RBM25, RBM39, RBM8A, RBPJ, REEP5, REPS1, RETSAT, REX1BD, RGS18, RGS2, RHEB, RHOA, RHOBTB1, RHOG, RIGI, RIPOR2, RLIM, RNASE6, RNASEH2C, RNF181, RNF19B, RNF213, RNF225, RNFT2, RO60, ROGDI, RPA1, RPL10A, RPL10L, RPL11, RPL12, RPL13A, RPL14, RPL15, RPL18, RPL18A, RPL19, RPL21, RPL22, RPL22L1, RPL26, RPL27A, RPL3, RPL31, RPL34, RPL35, RPL5, RPL6, RPL7A, RPL9, RPLP1, RPLP2, RPN1, RPN2, RPP14, RPS11, RPS12, RPS13, RPS14, RPS15, RPS16, RPS17, RPS2, RPS21, RPS27A, RPS29, RPS4X, RPS5, RPS6, RPS6KA1, RPS6KA3, RPS7, RPS8, RPS9, RPSA, RRAGA, RRM2, RRP1, RSL1D1, RSU1, RTCB, RTN3, RUVBL2, S100A11, S100A12, S100A4, S100A8, S100A9, SAMD3, SAP130, SARNP, SART1, SCOC, SDHD, SEC11C, SEC13, SEC14L1, SEC31A, SEC61A2, SEL1L3, SELL, SEMA4A, SEMA6C, SEPTIN1, SEPTIN11, SEPTIN4, SEPTIN7, SEPTIN8, SERPINA1, SET, SETD3, SF1, SF3A3, SF3B1, SF3B2, SF3B3, SH3BGRL3, SH3KBP1, SH3PXD2A, SHOC2, SHQ1, SHROOM4, SIAE, SIAH1, SIL1, SIN3A, SIN3B, SINHCAF, SIPA1, SKAP2, SKIC2, SLBP, SLC15A3, SLC25A5, SLC25A6, SLC26A8, SLC31A2, SLC35E1, SLC38A10, SLC39A7, SLC41A2, SLC67A1, SLC6A4, SLCO2B1, SMAD3, SMARCAL1, SMU1, SND1, SNRNP200, SNRNP40, SNRPA, SNRPB, SNTB2, SON, SORBS2, SORL1, SP1, SP110, SPAG4, SPCS2, SPEN, SPG11, SPINK2, SPTAN1, SPTBN1, SREBF1, SRP14, SRP54, SRP68, SRP72, SRPK2, SRSF1, SSB, SSR4, STAB1, STAG2, STAP1, STARD9, STAT1, STAT3, STAT5A, STAU1, STK10, STK11IP, STK17A, STK17B, STK3, STK4, STOM, STOML2, STYK1, STYXL1, SUN2, SUPT4H1, SUPT7L, SWI5, SYK, SYNE1, SYNE2, SYNGR2, SYNRG, SYPL1, TACC1, TAF13, TAF9, TAGLN2, TAP1, TAP2, TARS1, TBC1D14, TBC1D2, TBC1D22B, TBCD, TBL3, TBXAS1, TCF4, TCP1, TEF, TENM3, TENT2, TENT5C, THBS1, THEMIS2, THOC2, TIA1, TJP1, TLE3, TLN1, TLR10, TM6SF1, TMBIM6, TMC5, TMCO1, TMED10, TMED3, TMED9, TMEM131L, TMEM143, TMEM185B, TMEM191B, TMEM33, TMEM41B, TMEM42, TMPRSS2, TMPRSS6, TMX1, TNKS2, TNS1, TNS3, TOB2, TOP1, TOP2A, TOR1AIP1, TOR3A, TP53, TP53I3, TPM3, TPM4, TPP1, TPP2, TPR, TPSG1, TPT1, TRABD, TRADD, TRAM1, TRIM22, TRIM24, TRIM25, TRIM40, TRIM5, TRIP11, TRIP12, TRPC4AP, TRPM2, TRPM7, TRRAP, TSC2, TSC22D3, TSEN34, TTBK1, TTF2, TTN, TUBA1B, TUBA3D, TUBA8, TUBB, TUBB1, TUBB4B, TUBGCP3, TUFM, TUT4, TXLNA, TXLNB, TXNDC15, TXNDC5, TXNIP, U2AF2, UBA1, UBA7, UBE2I, UBE2J2, UBE2L3, UBE2N, UBE4A, UBL5, UBR2, UBR4, UBR5, UBR7, UBTF, UBXN7, UCHL5, UCKL1, UFC1, UGGT1, UHRF1, UNC45A, UNC45B, UPF1, UPF2, UQCR10, USF1, USP10, USP11, USP12, USP15, USP19, USP22, USP39, USP47, USP7, USP9X, UTP20, UTP6, VAT1, VDAC2, VIM, VIRMA, VPS13B, VPS13C, VPS13D, VPS51, VPS8, VRK2, VWA7, WDR1, WDR3, WDR36, WDR45, WDR97, WEE1, WIPF2, WIPI2, WTAP, XAB2, XPO6, XRCC5, XRN1, YIPF5, YWHAB, YWHAH, YWHAQ, YWHAZ, YY1, ZBED5, ZBTB11, ZCCHC2, ZDHHC22, ZFYVE21, ZNF107, ZNF32, ZNF367, ZNF469, ZNF486, ZNF518A, ZNF567, ZNF770, ZNF805, ZNFX1, ZNHIT6, ZP4

Column: NIHMS2107237-supplement-8.xlsx-2_Peptides_in_Fig_4A-Gene
Genes (478): ABCB1, ABCC8, ACO1, ACP2, ACSL5, ACTN1, ACTN4, ADAMTS9, ADAR, ADGRG1, ADM, AFDN, AGRN, AHNAK, AHR, AKAP13, AKIP1, AKR1B1, AMD1, AMOTL2, ANKLE2, ANKRD12, ANKRD18B, ANO6, ANXA2, ANXA4, APOBEC3B, APOL1, APOL2, APOL4, APOL6, AQP1, ARAP2, AREG, ARHGAP26, ARHGAP6, ARHGEF40, ARHGEF5, ARID5B, ARRDC3, ASCC3, ASNS, ATP13A3, ATP1B1, ATP6V1A, B2M, BACH1, BAZ1A, BAZ2A, BDKRB2, BHLHE40, BIN3, BPGM, BSPRY, BST2, BTG1, BTN3A1, C1R, C1S, C2CD4A, CADPS2, CCDC110, CCDC50, CD274, CDH1, CDH23, CDK17, CEBPB, CEL, CFB, CFLAR, CHADL, CHGA, CHGB, CIMAP1B, CKB, CLDN1, CLIP3, CNDP2, CNN3, CNP, CNTLN, COBL, COL18A1, COL7A1, CP, CPA1, CPB1, CPE, CPXM1, CREB3L1, CRYBG1, CTNNA1, CTSS, CX3CL1, CXCL1, CXCL11, CXCL2, CXCL8, DAB2, DAPK3, DAZAP2, DCUN1D5, DDX18, DDX21, DDX60, DDX60L, DHRS12, DHX15, DHX36, DNAJC12, DNTTIP2, DOT1L, DPYSL3, DTX3L, DUOX2, DUSP5, DUSP6, DYNLT1, EGFR, EHD1, EHD4, EIF1AX, EIF2AK2, EIF2AK3, EIF4A1, EIF5, EIF5A, ELF3, ELL, ELN, ELOVL7, EPS8, EPSTI1, ERAP2, ERLIN1, ERN1, ERO1A, ETS2, EZH2, EZR, FBXO32, FGD6, FKBP5, FLNA, FNDC3B, FRMD4A, FST, GABPB1, GAD1, GATM, GBP1, GBP2, GBP3, GBP4, GBP5, GBP7, GCC2, GCG, GDA, GFRA1, GK, GNAS, GPD2, HAAO, HBEGF, HDAC7, HELZ2, HERC5, HERC6, HIF1A, HIVEP2, HK1, HLA-A, HLA-B, HLA-C, HLA-DOA, HLA-E, HM13, HNRNPA1, HNRNPM, HPCAL4, HSP90AA1, HSP90AB1, HSP90B1, HSPA1B, HSPA5, HSPD1, IAPP, ICAM1, IDO1, IER2, IFI16, IFI30, IFI35, IFI44, IFI6, IFIH1, IFIT2, IFIT3, IFIT5, IFITM2, IFT57, IGF2BP2, IGFBP3, IL18BP, IL32, ILK, INS, INSR, IPO4, IRAK2, IRF9, ISG15, ISY1, ITGA1, ITGA6, ITIH4, ITPR2, IVNS1ABP, JAG1, JAK1, JCAD, JUNB, KCNA1, KIAA1217, KIF1A, KLC3, KMO, KSR1, LAD1, LAMB3, LAMC2, LAP3, LATS2, LDHA, LDLR, LGALS4, LGALS8, LGMN, LIMK2, LIMS3, LMO7, LRRC59, LSR, LYN, MACF1, MAPK14, MARCKS, MAST4, MAT2B, MBNL2, MBOAT4, MCL1, MED23, MET, MIDN, MKNK1, MLKL, MMP10, MOV10, MSN, MTHFR, MVP, MX1, MYH9, MYL12B, MYO10, MYO1B, MYO1E, NAMPT, NASP, NBN, NCOA7, NDRG2, NEDD4L, NFKB1, NFKB2, NFKBIA, NFKBIE, NFKBIZ, NLRC5, NOL10, NOMO2, NOMO3, NOS2, NR5A2, NRP1, NUB1, NUCB2, NUCLEOLIN, NUP205, NUPR1, OAS1, OAS2, OAS3, OFD1, OPTN, OSMR, OTUD4, OVOL1, P4HB, PABPC4, PAPSS2, PARP14, PARP3, PAWR, PAX6, PCSK1, PCSK2, PDE4D, PDIA2, PDIA3, PDK4, PDLIM4, PEX6, PHGDH, PHYHD1, PIEZO1, PIM1, PLOD2, PLSCR1, PLXNA2, PMEPA1, POLE3, PPARD, PPP2R1B, PPP2R5E, PPY, PRELID1, PRRC2C, PSENEN, PSMA1, PSMA2, PSMA6, PSMB10, PSMB8, PSMB9, PSMD12, PSME1, PSME2, PTBP3, PTGS2, PTK2B, PTPRN, QKI, QPCT, RANGAP1, RASA2, RASSF5, RBBP6, RCN1, RELA, RFX6, RHBDF2, RIGI, RILP, RIOK3, RIPK2, RMC1, RNF103, RNF213, RPH3AL, RPS6KA5, RRBP1, RRP12, RSAD2, RSU1, RYR1, S100A6, SAMD9, SAT1, SCG3, SCG5, SDC4, SDCBP, SEC11C, SECTM1, SEL1L, SERPING1, SH3BP1, SH3RF2, SIRPA, SLC11A2, SLC26A4, SLC2A6, SLC30A7, SLC39A14, SLC3A1, SLC9A8, SLFN5, SMG1, SNRK, SNTB2, SOD2, SP100, SP110, SPP1, SPX, SQOR, SRSF10, SRSF3, SSR4, SSTR4, STARD13, STARD5, STAT1, STAT2, STAT3, STAT5A, STAT6, STK17A, STOM, STOML1, STX4, SUSD2, TAGLN2, TAMALIN, TAP1, TAP2, TBC1D12, TBC1D9, TBK1, TCIRG1, TGIF1, TIMP1, TINAGL1, TJP1, TJP2, TMC4, TMEM35B, TMPRSS9, TNFSF10, TNIP1, TOP1, TOR1AIP1, TP53BP2, TRAF4, TRAFD1, TRIM22, TRIM25, TRIM26, TRIM56, TRIP6, TSC22D2, TSR1, TTC39C, TTN, TTYH1, TUBA1C, TUBB4B, TXNIP, TYMP, TYRO3, UAP1, UBA7, UBD, UBE2Z, UGT1A4, UHMK1, UPP1, USF1, USP15, UTRN, VCAM1, VCL, VGF, VWA3B, VWCE, WASHC4, WDR43, WNT5A, XIRP1, XRN1, ZC3HAV1, ZFP36L1, ZNF267, ZNFX1

Column: NIHMS2107237-supplement-8.xlsx-3_Proteins_in_Fig_4B-Gene
Genes (479): ABCA7, ABCB1, ABCC8, ACO1, ACP2, ACSL5, ACTN1, ACTN4, ADAMTS9, ADAR, ADGRG1, ADM, AFDN, AGRN, AHNAK, AHR, AKAP13, AKIP1, AKR1B1, AMD1, AMOTL2, ANKLE2, ANKRD12, ANKRD18B, ANO6, ANXA2, ANXA4, APOBEC3B, APOL1, APOL2, APOL4, APOL6, AQP1, ARAP2, AREG, ARHGAP26, ARHGAP6, ARHGEF40, ARHGEF5, ARID5B, ARRDC3, ASCC3, ASNS, ATP13A3, ATP1B1, ATP6V1A, B2M, BACH1, BAZ1A, BAZ2A, BDKRB2, BHLHE40, BIN3, BPGM, BSPRY, BST2, BTG1, BTN3A1, C1R, C1S, C2CD4A, CADPS2, CCDC110, CCDC50, CD274, CDH1, CDH23, CDK17, CEBPB, CEL, CFB, CFLAR, CHADL, CHGA, CHGB, CIMAP1B, CKB, CLDN1, CLIP3, CNDP2, CNN3, CNP, CNTLN, COBL, COL18A1, COL7A1, CP, CPA1, CPB1, CPE, CPXM1, CREB3L1, CRYBG1, CTNNA1, CTSS, CX3CL1, CXCL1, CXCL11, CXCL2, CXCL8, DAB2, DAPK3, DAZAP2, DCUN1D5, DDX18, DDX21, DDX60, DDX60L, DHRS12, DHX15, DHX36, DNAJC12, DNTTIP2, DOT1L, DPYSL3, DTX3L, DUOX2, DUSP5, DUSP6, DYNLT1, EGFR, EHD1, EHD4, EIF1AX, EIF2AK2, EIF2AK3, EIF4A1, EIF5, EIF5A, ELF3, ELL, ELN, ELOVL7, EPS8, EPSTI1, ERAP2, ERLIN1, ERN1, ERO1A, ETS2, EZH2, EZR, FBXO32, FGD6, FKBP5, FLNA, FNDC3B, FRMD4A, FST, GABPB1, GAD1, GATM, GBP1, GBP2, GBP3, GBP4, GBP5, GBP7, GCC2, GCG, GDA, GFRA1, GK, GNAS, GPD2, HAAO, HBEGF, HDAC7, HELZ2, HERC5, HERC6, HIF1A, HIVEP2, HK1, HLA-A, HLA-B, HLA-C, HLA-DOA, HLA-E, HM13, HNRNPA1, HNRNPM, HPCAL4, HSP90AA1, HSP90AB1, HSP90B1, HSPA1B, HSPA5, HSPD1, IAPP, ICAM1, IDO1, IER2, IFI16, IFI30, IFI35, IFI44, IFI6, IFIH1, IFIT2, IFIT3, IFIT5, IFITM2, IFT57, IGF2BP2, IGFBP3, IL18BP, IL32, ILK, INS, INSR, IPO4, IRAK2, IRF9, ISG15, ISY1, ITGA1, ITGA6, ITIH4, ITPR2, IVNS1ABP, JAG1, JAK1, JCAD, JUNB, KCNA1, KIAA1217, KIF1A, KLC3, KMO, KSR1, LAD1, LAMB3, LAMC2, LAP3, LATS2, LDHA, LDLR, LGALS4, LGALS8, LGMN, LIMK2, LIMS3, LMO7, LRRC59, LSR, LYN, MACF1, MAPK14, MARCKS, MAST4, MAT2B, MBNL2, MBOAT4, MCL1, MED23, MET, MIDN, MKNK1, MLKL, MMP10, MOV10, MSN, MTHFR, MVP, MX1, MYH9, MYL12B, MYO10, MYO1B, MYO1E, NAMPT, NASP, NBN, NCOA7, NDRG2, NEDD4L, NFKB1, NFKB2, NFKBIA, NFKBIE, NFKBIZ, NLRC5, NOL10, NOMO2, NOMO3, NOS2, NR5A2, NRP1, NUB1, NUCB2, NUCLEOLIN, NUP205, NUPR1, OAS1, OAS2, OAS3, OFD1, OPTN, OSMR, OTUD4, OVOL1, P4HB, PABPC4, PAPSS2, PARP14, PARP3, PAWR, PAX6, PCSK1, PCSK2, PDE4D, PDIA2, PDIA3, PDK4, PDLIM4, PEX6, PHGDH, PHYHD1, PIEZO1, PIM1, PLOD2, PLSCR1, PLXNA2, PMEPA1, POLE3, PPARD, PPP2R1B, PPP2R5E, PPY, PRELID1, PRRC2C, PSENEN, PSMA1, PSMA2, PSMA6, PSMB10, PSMB8, PSMB9, PSMD12, PSME1, PSME2, PTBP3, PTGS2, PTK2B, PTPRN, QKI, QPCT, RANGAP1, RASA2, RASSF5, RBBP6, RCN1, RELA, RFX6, RHBDF2, RIGI, RILP, RIOK3, RIPK2, RMC1, RNF103, RNF213, RPH3AL, RPS6KA5, RRBP1, RRP12, RSAD2, RSU1, RYR1, S100A6, SAMD9, SAT1, SCG3, SCG5, SDC4, SDCBP, SEC11C, SECTM1, SEL1L, SERPING1, SH3BP1, SH3RF2, SIRPA, SLC11A2, SLC26A4, SLC2A6, SLC30A7, SLC39A14, SLC3A1, SLC9A8, SLFN5, SMG1, SNRK, SNTB2, SOD2, SP100, SP110, SPP1, SPX, SQOR, SRSF10, SRSF3, SSR4, SSTR4, STARD13, STARD5, STAT1, STAT2, STAT3, STAT5A, STAT6, STK17A, STOM, STOML1, STX4, SUSD2, TAGLN2, TAMALIN, TAP1, TAP2, TBC1D12, TBC1D9, TBK1, TCIRG1, TGIF1, TIMP1, TINAGL1, TJP1, TJP2, TMC4, TMEM35B, TMPRSS9, TNFSF10, TNIP1, TOP1, TOR1AIP1, TP53BP2, TRAF4, TRAFD1, TRIM22, TRIM25, TRIM26, TRIM56, TRIP6, TSC22D2, TSR1, TTC39C, TTN, TTYH1, TUBA1C, TUBB4B, TXNIP, TYMP, TYRO3, UAP1, UBA7, UBD, UBE2Z, UGT1A4, UHMK1, UPP1, USF1, USP15, UTRN, VCAM1, VCL, VGF, VWA3B, VWCE, WASHC4, WDR43, WNT5A, XIRP1, XRN1, ZC3HAV1, ZFP36L1, ZNF267, ZNFX1

Column: NIHMS2107237-supplement-8.xlsx-4_HPAP_source_genes-HPAP_T1D_MHCpeps_in_other_categories; NIHMS2107237-supplement-8.xlsx-5_HPAP_eluted_peptides-Gene
Genes (295): ABCG1, ACBD5, ADAM10, ADAR, ADM, AFF4, AKAP9, AKT3, ALKBH5, ALPK3, AMD1, AMFR, ANKH, ANKRD12, AP2B1, AP3B1, APC, API5, APPL2, ARCN1, ARHGAP5, ARHGEF12, ARID5B, ASXL1, ATAD1, ATG13, ATM, ATP6V0A1, AVL9, B2M, BAG5, BAG6, BAZ2A, BCCIP, BIRC6, BLTP3B, BOD1L1, BRAF, BRD10, BRD2, CCDC47, CCDC93, CDH2, CDK11A, CDK6, CFAP65, CHD4, CHD7, CHD9, CHGB, CIMAP1B, CLINT1, CLIP1, CLPTM1, CMTR1, CNOT1, COPB1, COPS2, CORO7, CPE, CREBBP, CRMP1, CSNK2A1, CUL3, CYB5R4, DDX1, DDX18, DDX3X, DEGS1, DEK, DENND5B, DEPP1, DHX15, DHX36, DHX9, DNM1L, DNTTIP2, DOT1L, DST, EIF2AK2, ENPP2, EP300, EPM2AIP1, ERP44, FAR1, FBXL16, FBXO22, FBXO25, FBXO32, FBXW11, FOXP1, FXYD6, FYTTD1, GAD1, GCC2, GFOD2, GIGYF2, GINM1, GMPS, GNAS, GOLGA2, GOLGA4, GOLGA5, GOLGB1, H1-4, HECTD4, HEXB, HIGD1A, HIPK3, HIVEP2, HLA-A, HLA-B, HLA-C, HLA-DRB1, HLA-E, HNRNPH3, HNRNPL, HNRNPM, HOOK1, HP1BP3, HSP90B1, HSPA5, IDI1, IFI6, IRF2BP2, IST1, ITSN2, KAT6B, KDM1A, KIF1A, KMT2C, KPNA1, KPNA3, LAMP1, LDLR, LONRF2, LSM14A, LSR, MAFG, MAGED1, MAN1A1, MARF1, MBNL2, MECP2, METAP2, MIA3, MSANTD4, MSMO1, MTR, MYO19, MYSM1, NASP, NDRG4, NFAT5, NFE2L1, NIPBL, NISCH, NONO, NPLOC4, NR1D2, NUB1, NUCB2, NUP210, NXPE3, OGA, OPA1, OPTN, OS9, OSBPL2, PAIP2, PAM, PAX6, PCSK1, PCSK2, PDIA3, PDIA4, PDK4, PDXDC1, PDZD8, PHF3, PHIP, PLCG2, PLCL2, PLEKHM2, PLOD2, PNN, POLK, POLR2A, POR, PPL, PPP3R1, PPP4R2, PPP4R3A, PPT1, PRR14L, PSMB8, PSMD14, PTBP2, PTBP3, PURB, QPCT, RANBP2, RARS1, RASD1, RASSF6, RBBP4, RBBP6, RBM25, RBM26, RBPJ, RCN2, RESF1, RICTOR, RNF103, RNMT, ROCK1, RPL7L1, RPN1, RPS29, SAMD4B, SCAF11, SCD, SCG2, SCG3, SEC61A1, SEL1L, SENP6, SEZ6L2, SH3GLB1, SHTN1, SIN3A, SLC38A2, SLC6A6, SLC7A2, SMC3, SMC5, SNRK, SNX14, SOS1, SPECC1L, SREBF2, SRP54, SRP68, SRPRA, SRSF10, SSR1, STAG1, STK38L, STX17, STXBP1, SUGP2, SUN2, SUPT6H, SURF6, SUSD6, SYNE2, SYT11, TAP1, TBC1D9, TBK1, TCAF1, TENT4B, TENT5A, THOC2, TMEM41B, TNKS2, TOR1AIP1, TP53BP2, TPR, TRAFD1, TRIP12, TSNAX, TTC8, TXNDC11, TXNDC5, UBAP2L, UFL1, UHMK1, UNC13A, USP14, USP15, USP7, USP9X, VGF, VPS13D, VWA5A, WAC, XRN1, YME1L1, YTHDC1, ZBTB20, ZC3H14, ZFC3H1, ZMIZ1, ZYG11B

Column: NIHMS2107237-supplement-9.xlsx-PBMC_TCL_peptide_pools-Gene
Genes (95): ABCB1, ACTN4, ANXA4, APOL2, APOL4, AREG, ASNS, BAZ2A, BHLHE40, C1R, CDH1, CDK17, CHGA, CHGB, COBL, CPA1, CPB1, CPE, CTSS, CX3CL1, CXCL2, DHX36, DOT1L, DUSP5, EHD1, EHD4, ERN1, FLNA, GAD1, GBP4, GCC2, GCG, GNAS, HIF1A, HK1, HSPA1B, IFI30, IFIT2, IFIT3, IL32, ILK, INS, ITIH4, ITPR2, JAG1, LAMB3, LAMC2, LGALS8, LYN, MACF1, MMP10, MOV10, MSN, MYH9, MYL12B, MYO10, MYO1B, NFKBIA, NUCB2, OAS3, OTUD4, OVOL1, PABPC4, PCSK2, PDIA3, PPY, PSMB8, PSME1, QKI, QPCT, RANGAP1, RCN1, RELA, RNF213, RRBP1, SCG3, SCG5, SDCBP, SLC39A14, SMG1, SOD2, STAT1, STAT2, STAT3, STAT6, TAGLN2, TAP1, TAP2, TJP2, TNIP1, TRIM22, USP15, UTRN, VGF, ZFP36L1

Column: NIHMS2107237-supplement-9.xlsx-Islet_TCL_peptide_pools-Gene
Genes (94): ABCB1, ACTN4, ANXA2, APOL2, APOL4, AREG, ASNS, BAZ2A, BHLHE40, C1R, CDH1, CDK17, CHGA, CHGB, COBL, CPA1, CPB1, CPE, CTSS, CX3CL1, CXCL2, DHX36, DOT1L, DUSP5, EHD1, EHD4, ERN1, FLNA, GAD1, GBP4, GCC2, GCG, GNAS, HIF1A, HK1, HSPA1B, IFI30, IFIT2, IFIT3, IL32, ILK, INS, ITIH4, ITPR2, JAG1, LAMB3, LAMC2, LGALS8, LYN, MACF1, MMP10, MOV10, MSN, MYH9, MYL12B, MYO10, MYO1B, NFKBIA, NUCB2, OAS3, OTUD4, OVOL1, PABPC4, PCSK2, PDIA3, PSMB8, PSME1, QKI, QPCT, RANGAP1, RCN1, RELA, RNF213, RRBP1, SCG3, SCG5, SDCBP, SLC39A14, SMG1, SOD2, STAT1, STAT2, STAT3, STAT6, TAGLN2, TAP1, TAP2, TJP2, TNIP1, TRIM22, USP15, UTRN, VGF, ZFP36L1
